Paper: PMC6781829
Source: Rummagene, which extracts columns of genes from supplementary tables. Genes are given as human symbols even where the study used another organism, and not in the table's order.

Column: etm-18-05-4067.nxml--Gene_name
Caption: lower relative expression. The top 20 significantly up- or downregulated DEGs are listed in **Table III**  Details of the top 20 up-/downregulated differentially expressed genesGene nameSLC12A1INTS1PRR12TUBB2AFAM153BETS1SLC38A7HECW2PFDN4KRT1DDIT4FOSRNF182MPZL1FCRL2FCER1ABCAP29KLRF1GNLYADGRG1
Genes (6): SLC12A1, IFI27, IFI44, TUBB2A, KRT1, OLFM4

Column: etm-18-05-4067.nxml--Upregulation
Genes (20): IFI44, OLFM4, SPATS2L, MPO, ISG15, G0S2, USP18, SPTSSB, LY6E, LTF, RSAD2, IFI44L, FBRSL1, DLGAP1, MMP8, IFI27, CXCL10, SIGLEC1, EPSTI1, AGBL2

Column: etm-18-05-4067.nxml--Unnamed_4
Genes (19): INTS1, ETS1, PFDN4, TUBB2A, PRR12, BCAP29, FCRL2, SLC12A1, GNLY, HECW2, FOS, KLRF1, RNF182, KRT1, ADGRG1, DDIT4, FCER1A, MPZL1, SLC38A7
